Paper: PMC6251200
Gene lists read by software from the paper's tables and supplementary files (Rummagene). Names were converted to human gene symbols, whatever the organism studied; row order is not kept.

Column: 12885_2018_5074_MOESM1_ESM.docx-2-Gene
Caption: SW**1**  Table S1. Antibodies used for the study. Table S2. Primers used for the study. A. Cancer stem cell markers and B. Glycogenes. Table S3. Fold change values of differentially expressed genes in SP when compared to NSP of SW1990. (DOCX 21 kb)
Genes (14): POMT2, MAN1A1, MAN2A1, MGAT4A, ST6GAL1, MGAT4B, OGT, GALNT16, B3GNT3, GALNT12, B3GNT2, HPRT1, FUCA1, FUT8

Column: 12885_2018_5074_MOESM1_ESM.docx-3-Gene_Symbol
Genes (20): B3GNT3, HPRT1, OGT, B3GNT2, FUT8, GCNT3, GALNT14, C1GALT1, ST6GALNAC1, GALNT12, MAN2A1, GALNT3, MGAT4A, MAN1A1, POMT2, GALNT16, ST6GAL1, GALNT6, GALNT1, FUCA1
